Gene lists read by software from the paper's tables and supplementary files (Rummagene). Names were converted to human gene symbols, whatever the organism studied; row order is not kept.

Genes (6): USP11 USP7 USP16 USP1 USP17L2 USP12
Column: v1.xml-Table_1-Unnamed_0

Paper: PMC5868344
